Paper: PMC9867742
Gene lists read by software from the paper's tables and supplementary files (Rummagene). Names were converted to human gene symbols, whatever the organism studied; row order is not kept.

Column: 41420_2023_1334_MOESM1_ESM.docx-3-Gene
Caption: up to 80% of the culture. These cultures were grown in hCPLT-1 medium (Table **S1**)  Supplementary Information
Genes (9): AKT3 MAP2K1 AKT2 MAP2K2 EGFR SLC16A1 AKT1 HIF1A GPD2
